Paper: PMC11507330
Gene lists read by software from the paper's tables and supplementary files (Rummagene). Names were converted to human gene symbols, whatever the organism studied; row order is not kept.

Column: ijms-25-11055.nxml-Table_3-Proposed_Target
Genes (15): PPP4R1, TP53, MUC1, IGF2BP3, JUN, TERT, MMRN1, DLL3, PLK1, MCL1, PDGFRA, BRD4, RB1, GPC3, CADM1
